Gene lists read by software from the paper's tables and supplementary files (Rummagene). Names were converted to human gene symbols, whatever the organism studied; row order is not kept.

Genes (6): SDHA SDHAF1 SDHAF2 SDHB SDHC SDHD
Column: v1.xml-Table_1-Subunit

Paper: PMC3880126
